Paper: PMC11353028
Source: Rummagene, which extracts columns of genes from supplementary tables. Genes are given as human symbols even where the study used another organism, and not in the table's order.

Column: biomolecules-14-00947.nxml-Table_1-Antigen
Genes (6): PER2, TFRC, CLOCK, BMAL1, GPX4, PER1
